Paper: PMC11112828
Gene lists read by software from the paper's tables and supplementary files (Rummagene). Names were converted to human gene symbols, whatever the organism studied; row order is not kept.

Column: 12864_2024_Article_10401.nxml-Table_6-Genes
Genes (19): CREB3, SGCD, HAND1, ZFR2, TLN1, UNC13B, TCF12, GPX8, FANCG, PAX1, UBXN2B, UBE2K, FAM110B, TESK1, MAP3K1, TOX, RBM47, SDCBP, APBA3

Column: 12864_2024_10401_MOESM4_ESM.xlsx-BP-Unnamed_6
Genes (17): TBXA2R, GBA2, RBM47, TPM2, FANCG, APBA3, NKX2-2, CREB3, HAND1, CHRNA9, UNC13B, RAX2, PAX1, FZR1, SGCD, MCC, MAP3K1
